Gene lists read by software from the paper's tables and supplementary files (Rummagene). Names were converted to human gene symbols, whatever the organism studied; row order is not kept.

Genes (466): TLR4, DRD4, HSF1, APOC1, GSTP1, XDH, TP53INP1, GLB1, ENO1, ATRIP, CYP19A1, G6PD, PTEN, AQP4, IL15, PADI2, BCL2L1, HLA-DRB1, MT-CYB, IP6K3, WIPI1, ATP8A2, SIRT6, HDAC2, TARDBP, CYP3A43, CYP2C18, MDM2, RAD54L, GHR, MT-CO2, MCM8, MMP10, CDK6, MSH2, PFN1, DEFB1, CLEC4M, BRSK1, CTLA4, IL22, XIAP, CDK9, HSPB1, XRCC6, IL1B, WDR72, RAD54B, TGFA, FOXO3, BMF, FGF2, LYN, SOX2, PRF1, CADM2, ADIPOQ, IGF1R, APOE, ADRB2, DPT, PRNP, CHLSN, PAPPA, YTHDF2, CERS3, GZMB, PPP1CA, ESPL1, SLC6A4, LCN2, PTK2, ABCC4, WWTR1, ACHE, SCNN1D, CYP2C8, CNTNAP4, CERS5, PAX5, SDC4, PPARD, ZMPSTE24, GDF1, SVIP, CSNK1A1, LIPA, ESR1, FTO, FTH1, MTOR, MFN2, LIN28A, RGS7, CDCP1, CDKN2A, NRDE2, SHC1, HDAC1, S100B, TPP2, KANK4, KCNJ8, S100A6, AQP3, CENPW, S100A8, ICMT, GHRHR, FASLG, TGFB1, LAMA2, MAP3K5, ERCC2, MTHFR, MAOB, APP, CACYBP, PTPRC, IGF2R, SLC38A10, PCNA, ADRA2B, PPP4R3A, VDR, SNCA, PRR18, TP63, SIRT4, MEFV, GPX1, EBF1, SORL1, GBA1, ZNF516, MBOAT1, CNR2, GRHL1, ERCC6, CREBBP, SIGMAR1, RARA, ELOVL4, CETP, NOS1, COQ7, HAMP, ATN1, DCTN1, TBC1D22A, BIN2, FOXO4, IL10, NOTUM, PAPSS2, IGF1, SOD3, PSG1, TAS2R38, RAD50, CYP11B2, SIRT7, ATM, CHIT1, HNRNPM, PTPA, YAP1, HSPA1A, FOXM1, ALDH4A1, GDNF, DRD2, GNG4, TSPO, PLD4, INS, TOMM40, CEBPB, GSTZ1, ZKSCAN5, TRIM4, CFLAR, APOC3, SCN9A, CCN1, DOHH, MMP2, MT2A, UBQLN1, MYT1L, PADI4, IRS4, GALNT13, GSTM1, NAGLU, RAC2, MCL1, PRKAA1, NAMPT, KL, ARPC1A, EGFR, FKBP5, SORBS3, PCDH20, ACAN, IGFBP3, KCNJ11, CAMK4, HLA-DQA1, GABRB3, HNRNPLL, CDH4, MTTP, APC, CYP2C19, PER1, COL13A1, ADGRL3, TREX1, ABO, TNKS2, SCN1A, TMEM106B, GHRL, MAPK1, AKR1B15, ELOVL2, CLPP, ATG12, NES, RPS6KA3, SDAD1, VEGFA, KLHL25, PAX4, GFPT1, IFNA1, SMN1, CERS1, ACE, NOS2, BPIFB4, CCR5, PCSK1, TERF2, SERPINB9, FN3KRP, CARS1, NRXN1, MLKL, PLCG2, LMNB1, S100A9, MLH1, GDF15, NR3C2, EDEM1, TNNT2, MSTN, TIMP1, GRIK2, SLC1A5, VCP, MFN1, HTT, PPP4R3C, CERS4, PDGFRB, MME, SESN1, IL6, COL5A1, ADAR, AKAP17A, LARP4, SIGLEC9, MT1A, ADGRD1, LARGE1, PQBP1, SSTR3, RPS3, EGF, NTRK2, GSK3B, MSH6, MYC, BDNF, GNB3, MECP2, HIF1A, NFE2L2, GDF11, RBPJ, CRP, MAPK14, CNDP1, MTR, GARS1, SIRT2, AR, FNDC5, HFE, COL10A1, HHEX, KCNN4, NR3C1, TTR, ID1, PRAME, XPC, SOD1, PKHD1L1, CFH, SIRT3, ATF6, CEBPE, MMP3, SYT16, DACH1, PTPN6, ELN, CD33, IRS2, FOXO6, INPP5D, FMR1, ATG5, CRYBG1, NR4A1, WRN, C3, NPPC, FGF23, APOB, PPARGC1A, CSRNP3, B4GALNT1, CYP2C9, LAMA5, NPPB, MAPT, NAT2, STK24, TFCP2L1, GH1, ALDH2, BAX, TRPA1, TP53BP1, LEP, MAP3K7, TRPM3, PON1, KCNAB1, NFKB1, EGR1, ERCC1, IPMK, NOS3, TRPC3, TFAM, ING1, PLK1, CDH13, POU5F1, IDE, SIRT1, STK11, ERCC8, SH2B3, UVSSA, PGP, CGAS, EYA1, OPA1, P2RY12, SULT2A1, CERS6, TIMP2, TERT, ARMS2, AMH, TNFSF13, CAV1, TNF, AKT1, POLG, PRDM2, HNF1A, LIMCH1, SOD2, DDB2, PFKM, MMP9, GSTM3, STAG2, ASF1A, SVEP1, SOX6, CBX7, CERS2, LRRK2, UCP1, FLT1, GBE1, NCAM2, PPP4R3B, FAS, BCL2L11, HLA-DQB1, TRPV1, NDUFS6, MAP1LC3B, REST, NTHL1, LMNA, CDKN1A, MPO, CNR1, DEK, ADA, STK38L, PIEZO1, NLRP3, NOTCH1, LONP1, TP53, ITGB3, MRE11, IL23R, LPA, FOXO1, PGS1, NF1, CISD2, CCDC60, AHR, MAD1L1, FOXG1, C4A, TWNK, STING1, SLC4A1, GFRA1, GSTT1, CRLS1, TSC2, ADARB2, NECTIN2, UCP2, CEMIP2, SCN2A, GADD45A, HMCES, CDC42, LGALS4, SLC40A1, PIK3R1, SQSTM1, CDK4, CLEC3B, SGSH, MAOA, APOA4
Column: 41467_2025_65556_MOESM6_ESM.xlsx-Supplementary_Table_4a-Unnamed_5

Genes (50): APOA1, TREM2, APOL1, SCG3, SLIT2, MT3, WFDC1, HBG2, LDHA, CHGB, STMN1, MIF, CENPU, VGF, APLP2, LDHB, CHIT1, LDLR, MAP1B, OLR1, MAPT, THOP1, VIP, PPIB, GSTO1, AMD1, KNG1, IGF1R, HPRT1, ALDOC, SPAG1, SMS, PARK7, APOC2, PPIA, SERPINA10, PGAM1, ALDOA, TXNRD2, IGFBP6, UCHL1, C1QB, CD99, CLSTN3, SCG2, AHSG, APLP1, DDAH1, CEL, AMBP
Column: 41467_2025_65556_MOESM6_ESM.xlsx-Supplementary_Table_4b-Unnamed_1

Paper: PMC12658096
